Paper: PMC10940682
Source: Rummagene, which extracts columns of genes from supplementary tables. Genes are given as human symbols even where the study used another organism, and not in the table's order.

Column: 41392_2024_Article_1759.nxml-Table_3-Enzyme
Genes (13): ZDHHC9, NMT1, ZDHHC8, PGAP6, ZDHHC2, ZDHHC19, ZDHHC7, PGAP4, ZDHHC21, ZDHHC15, ZDHHC17, ZDHHC5, ZDHHC3

Column: 41392_2024_Article_1759.nxml-Table_4-Lipidation
Genes (35): ART1, CD274, PCSK9, MC1R, GRK6, STING1, NLRP3, LAMTOR1, LYN, SCRIB, SMO, CASP6, MDH2, CD59, SLC2A1, ARF6, STAT3, HMOX2, DLG4, HK1, EZH2, FLT3, GPAA1, NCAM1, CD14, MARCKS, IFNGR1, CD109, CDC42, GCSAM, CLDN3, AGK, NOD2, ARF1, ACE2
